Paper: PMC9628436
Gene lists read by software from the paper's tables and supplementary files (Rummagene). Names were converted to human gene symbols, whatever the organism studied; row order is not kept.

Column: 11192_2022_Article_4534.nxml--Unnamed_0
Caption: student. For example, the pairwise comparison matrix created by student-2 is given in Table **5**  Pairwise comparison of the main criteria by student 2C1C2C3C4C5C6
Genes (5): C4A, C2, C6, C5, C3
